Gene lists read by software from the paper's tables and supplementary files (Rummagene). Names were converted to human gene symbols, whatever the organism studied; row order is not kept.

Genes (5): PVR CRP NR3C2 NAAA ESR1
Column: 12891_2024_Article_7499.nxml-Table_3-Laboratory_examination

Paper: PMC11092178
